Gene lists read by software from the paper's tables and supplementary files (Rummagene). Names were converted to human gene symbols, whatever the organism studied; row order is not kept.

Genes (41): ABCA8, ADH1B, ADH1C, APOD, CALML5, CCL19, CH25H, CHST1, COL17A1, CTHRC1, CYP1B1, DAPL1, DPYSL4, ECRG4, FN1, GAGE2B, GCNT2, GRB7, HEPACAM2, HOXD13, KIF15, KIF20A, LAMB1, LHX2, MMP3, NEFL, NPTX2, OR5P3, PRAME, RORC, SCARA5, SERHL2, SHISA2, SPAG11B, SPC25, SYNGAP1, TESC, TRERF1, TRIM29, UBE2C, UHRF1
Column: 13058_2016_692_MOESM1_ESM.xlsx-Suppl_Table_2-Suppl_Table_2_Primers_designed_for_potential_differentiating_genes_and_normalization_genes

Genes (395): ABCA5, ABCA6, ACSM3, ADAMTS14, ADAMTS4, ADGRD2, ADHFE1, AGAP2, AKAP1, ALDH3A1, ALPK1, ANGPT2, ANXA8L1, AP3B2, ARHGAP28, ARHGAP8, ARHGEF6, ARL4A, ARSB, ARSI, ASPHD1, ASPM, ASTN1, ATAT1, ATP13A4, B3GALT1, B4GALNT4, BARX2, BCAM, BCAT1, BCORL1, BEND7, BIK, BMPER, BNC2, BNIPL, C11orf87, C1orf116, C1orf210, C3, C9orf152, CAMK2B, CAMSAP3, CASZ1, CBX2, CCDC183, CCL14, CCN4, CCN6, CCNDBP1, CCR6, CD300LG, CD52, CD79A, CDC42, CDCA4, CDCA5, CDH3, CEACAM1, CEMIP2, CENPE, CEP55, CHD5, CHRDL1, CHST6, CIDEC, CIMAP1B, CISH, CKAP2L, CLDN7, CMTM8, COL12A1, COL26A1, COL4A3, COL5A2, COL6A2, COL8A2, COX6B2, CPXM2, CRB3, CTAG1B, CX3CR1, CYB5R2, CYP2J2, CYP4F22, CYTL1, CYYR1, DBI, DKK2, DLGAP5, DMD, DMKN, DMPK, DNAAF1, DNMT3A, DPP4, DSC2, DSC3, DST, DUSP4, DYNLRB2, EDN3, EFEMP1, EFNA5, EHF, ELANE, ELF5, EMILIN1, EMILIN2, ENTREP1, EPCAM, EPHA1, EPHB2, EPS8L2, ERBB3, ESM1, ESRP2, FAM180A, FAM3B, FAXDC2, FBLN2, FBP1, FGF1, FGF12, FKBP5, FMO2, FOLR1, FOXJ1, FOXL2, FRMPD2, FSD1, FXYD3, FZD8, GAGE5, GAGE7, GAGE8, GATA4, GGT6, GHR, GLIS1, GNAO1, H2AC14, H2AC4, H2BC17, H3C14, H3C15, HAO2, HAS2, HBB, HCFC1R1, HGD, HJURP, HLA-DOA, HLA-DQB2, HLF, HMGA2, HMX1, HOGA1, HOXA5, HOXC10, ICA1, IFI44L, IFIT2, IGDCC4, IL17RE, IL20RA, IL33, INS-IGF2, IRF5, IRX1, ITGA10, ITGB4, ITIH5, ITPKA, JCHAIN, JSRP1, JUP, KDM6B, KIF11, KIF23, KIT, KLC3, KLHL13, KNL1, KRT3, KRT8, KRTCAP3, LAMA2, LAMA3, LAMB1, LAMB3, LIMK2, LMNA, LMX1B, LOXL1, LRRC20, LRRC26, LY6H, LYPLAL1, MACIR, MAG, MAGEA4, MAGEA9B, MAGED4, MAL, MAMDC2, MANEAL, MAOA, MAP7, MAPT, MARVELD2, MARVELD3, MATN2, MBP, MCM4, MEFV, MELTF, MEX3A, MFSD6, MGST1, MNDA, MPL, MPPED2, MUC16, MYBPC1, MYH11, MYO5C, MYRF, N4BP2L1, NAAA, NCAM2, NCAPG, NCF4, NDP, NDRG2, NEBL, NECAB2, NET1, NETO1, NIBAN1, NID2, NKX3-2, NR1D1, NRG1, NSUN7, NTF4, NTRK2, NUF2, OGFRL1, OLFM4, OMD, OR5P2, OTOGL, OVOL2, PAGE2B, PATE2, PAX3, PCDH19, PCED1B, PCSK1, PDGFD, PDZD2, PGAM4, PGLYRP2, PGM5, PI16, PIEZO2, PIGR, PIK3C2G, PIP, PIP5K1B, PIWIL4, PKIA, PKIB, PKP2, PLA2G4F, PLCH2, PLEKHS1, PPIP5K1, PPP1R1A, PRODH, PRR22, PSD4, PTK6, PTPN14, PTPRT, PTTG1, RAB23, RAB26, RASL10A, RASL10B, RASSF5, RASSF6, RDH13, REEP4, RERGL, RGS4, RIMS3, RNASE4, RNF157, RNF39, ROPN1B, RPS6KA2, RUMY4, S1PR3, SALL1, SAMD3, SCGB1D2, SCGB2A1, SCGB3A1, SCN2A, SCRG1, SEMA3C, SEMA6B, SEMA6D, SEMA7A, SERINC2, SERPINB5, SHANK2, SHOX2, SHROOM3, SLC15A3, SLC25A53, SLC26A3, SLC29A4, SLC44A3, SLC44A4, SLC5A1, SLCO2A1, SMOC2, SNCG, SORBS2, SOX10, SPDEF, SPNS2, SPRY4, SRPX2, SSTR2, ST6GAL2, STARD13, STMN1, STRC, STX19, SULT1A1, SULT2B1, SV2A, SYBU, SYNE2, TAC1, TAFA3, TCEAL2, TCIRG1, TENT5B, TENT5C, TESMIN, TFCP2L1, TGFB2, THRSP, THY1, TJP2, TMEM100, TMEM167A, TMEM255A, TMTC1, TNFRSF13B, TNFRSF19, TNXB, TOX3, TP63, TPD52, TRIM36, TRIO, TRPV6, TSPAN13, TSPAN18, TSPAN7, TSTD1, TTC22, TUBA4A, TUBB3, UBE2T, UCHL1, UCN2, VASH2, VAV3, VIPR1, WDR17, WNT5B, ZBTB16, ZCCHC2, ZMAT1, ZNF365, ZNF683, ZNF697, ZYX
Column: 13058_2016_692_MOESM1_ESM.xlsx-Suppl_Table_3-Unnamed_1

Paper: PMC4784364
